Source: Rummagene, which extracts columns of genes from supplementary tables. Genes are given as human symbols even where the study used another organism, and not in the table's order.

Genes (7): GJA3, TTC39A, ENOX2, RRP15, ATAD5, PRKCE, NKRF
Column: painreports-10-e1254.nxml-Table_2-HGNC_symbol

Genes (8): RRP15, TTC39A, PRKCE, MTRES1, ENOX2, GJA3, NKRF, ATAD5
Column: painreports-10-e1254-s002.xlsx-38-ensembl_gene_id; painreports-10-e1254-s002.xlsx-38-hgnc_symbol_x

Paper: PMC12047896
